Source: Rummagene, which extracts columns of genes from supplementary tables. Genes are given as human symbols even where the study used another organism, and not in the table's order.

Genes (9): AJAP1, SDK2, ANTXR2, POU2F3, SMTN, EDA2R, EFNB3, FLRT2, CSMD3
Column: 12864_2016_3203_MOESM4_ESM.docx-0-Gene_Symbol

Genes (10): CSF1R, KLHL35, CDCA7, MCM6, IFITM1, MEST, RMI2, MCM2, GPAT2, SLC26A2
Column: 12864_2016_3203_MOESM4_ESM.docx-1-Gene_Symbol

Genes (8): SMTN, MFAP5, PAQR5, DAPK1, AJAP1, CSMD3, ANTXR2, EFNB3
Column: 12864_2016_3203_MOESM4_ESM.docx-2-Gene_Symbol

Genes (7): MEST, SLC26A2, GPAT2, C1R, RMI2, IFITM1, MCM2
Column: 12864_2016_3203_MOESM4_ESM.docx-3-Gene_Symbol

Genes (1588): PEAR1, POLR1H, SP6, SLC35F2, ZRANB3, ERP27, PAF1, PLEK2, ATOSB, CKS2, FILIP1L, CENPU, SFXN3, CDC42EP3, RTN4RL2, CGGBP1, GLDC, EIF4G1, KIF18A, KRTDAP, NCOA7, MIS18A, TROAP, POLA1, TMPRSS13, KLF11, PAX8, IL27RA, FAM162A, RMI1, RAPGEF3, TMPO, POLI, TIFA, S100A10, LMNB1, PHLDA2, EXOSC9, CDHR1, GATA3, PLXNA3, KLF12, MISP, PPAT, NOL4L, SKP2, ADGRL2, SLC39A13, LAMC2, TEF, SGCE, EGR2, CDKN1A, NLRP3, RBBP7, LETM2, E2F2, CREB3L4, FOSL1, SECTM1, CDA, CENPO, CDSN, VAMP1, ANKLE1, BLNK, GAMT, SLBP, TUBA1B, SPAG5, CD36, LAPTM5, CMTM4, GMNN, FA2H, GLI3, ACER1, PARP2, TIPE1, MPP2, RORA, FYN, GCAT, MYADM, TASOR, EPHA4, ITGA6, DRD2, CDK2, S100A16, FKBP2, SLC35E4, SCML1, KIF2C, LIPM, AHR, CYSRT1, CPSF4, HJURP, EIF5B, DUOX1, TONSL, SLC24A4, YEATS4, SYN3, LAMP1, TRIM29, RPS6KA2, NYNRIN, FIGNL1, KCNQ5, UBAP2, MID1IP1, POLQ, PRDM13, C5orf46, CHRNA9, SP100, PDE4A, ERCC8, KLK1, COL17A1, SEL1L3, GRK5, HSPB8, ALOXE3, FLNA, DCLRE1A, FMR1, SPRR2G, SSTR5, CAVIN1, KLRD1, SEMA4G, SPACA9, PHF19, CCHCR1, HOXC10, NR1D2, REXO2, VLDLR, FBXO2, ULK4, BPIFC, KLF9, DEK, PDE3A, CENPI, RFC5, ATP1A1, TOPBP1, TOMM7, BRCA1, HAUS5, TLL1, SYCE2, HMGXB3, LAMC3, CD46, KLK5, CKAP2L, ATP11C, BEX3, RCBTB2, MAP2, SH2D2A, NUP43, TSPAN10, CABYR, EED, HMGN2, SMYD4, PIP5K1C, ALDH1A1, CNTRL, B4GALT6, DOCK3, PRIM2, ITGAM, RBMXL1, MFAP2, FANCD2, PFAS, GABBR1, BNIP3L, ZNF675, C11orf24, TTC21B, BCL2L11, ARHGAP19, RPS21, GPN3, DNASE1, FANK1, LIN9, MAGEA11, GAB2, TTYH3, TP63, NDC80, SH2D3A, HAUS1, NCAPG2, PDLIM7, MSH6, UBE2C, KCTD3, BARD1, SNRNP25, FLOT2, DEPDC7, CKS1B, ECT2, SLC28A3, MAF, CDCA3, POLM, DCTN1, SLC25A36, H2AZ2, CASZ1, ACSS1, NRM, EZH2, TMEM80, TRIML2, CKAP2, ATP10D, CUX2, PARPBP, PEG10, CDC6, SNTB2, INF2, DCPH1, DNMT1, PRICKLE1, NTAN1, C5, CA6, PLD5, PCDH7, ZHX2, POLE4, CENPF, CHMP4B, RHOD, NOXO1, RFC4, SPRY4, TTK, PODXL2, COMMD1, SLC68A1, ESPNL, MCOLN1, MBOAT1, NNT, FLYWCH1, NUF2, DGKD, DMC1, FLRT2, RAI14, NFIB, SUGCT, MCM7, PPIH, FAM107B, RBM12B, PLEKHG5, MAP3K5, DAPK1, TMSB10, IRS1, LAMA3, SLC43A3, CRYAB, CD276, CEP192, CNGB1, RFC3, NASP, DCAKD, NUSAP1, PON2, PADI3, PAXX, ATM, TMEM258, NOCT, EXD3, CLTB, LOX, C4orf46, KLHL35, SH3BP4, EVA1A, STMN1, TGFBI, ABCC3, TIGAR, NDC1, ZNF519, GSTO2, RPL31, IGF2BP2, GPR153, ANXA5, MCM5, IGFL3, MFGE8, ADGRE2, FANCL, TPP1, TMEM160, DTYMK, TIA1, E2F1, ZNF662, NLRP10, DPH6, MUC15, CLIC2, POLG2, TADA2A, TNNT2, ZC3HAV1L, MCM6, PDE7A, TMEM14A, ABLIM2, SMC1B, HRNR, CTSZ, LPIN3, RPS6KA6, SLC22A25, APOL6, MIS12, SMIM14, TMEM14C, ZSCAN4, MCM4, FLG2, PLEKHG4, SLC19A1, HAL, LIPG, ZBED3, CES2, UNC93A, SNAI2, CCDC9B, DMKN, LTB4R2, OXCT2, FBL, EXOSC1, CXCL14, ZMAT3, FLRT3, PAM, TRAF4, BRME1, BCL2L12, SRGAP1, ALG10, ANLN, NCAPG, SOCS3, FAM216A, JOSD1, ANP32E, TK1, RPP25, FOXRED2, PLA2G4E, INPP5D, SACK1G, PDIA3, SCG5, SERPINA12, CCDC150, CHML, PAQR5, EVI5, ZNF566, ZNF354C, PSORS1C1, FIRRM, TIGD6, TMSB15B, THEM5, HMGB1, RGS16, NDUFA3, KLHL13, PPM1M, LONP1, PKMYT1, CDC25A, RAB27A, KIZ, C1S, RAPGEF5, CCNB2, PMAIP1, PLXDC2, LBR, CETN2, SSU72, ERCC1, TACC3, SERPINE2, NXT2, DCK, RAD54L, LTC4S, DSCAM, H2AZ1, IL1RN, FRMD8, KIF14, NUP160, CENPH, ZYG11A, BGN, POU5F1, ATP13A3, SLAMF7, NLRC5, CMKLR2, THBS2, SMCHD1, MX2, OXR1, CDK1, MYH9, CIT, PDSS1, TAF1B, IFT172, DTL, STK10, POF1B, FLG, RPA2, PXMP2, NUP107, ANTXR2, GJB5, DNAI3, ZSCAN31, TRIM54, GPR15LG, PTPN7, MT1F, NETO2, CCP110, UBE2T, MOSPD3, PRIM1, LIAT1, CEP78, ATP7B, MARCHF2, USP13, CPE, LAD1, LRRC8D, RAB30, LHX6, NUCKS1, PRSS16, PDP1, TCF19, ABLIM3, PLK4, MTFR2, HECTD3, ORC1, CDT1, SYNE3, ATF3, PRKD3, CNTNAP1, PDIK1L, ALG10B, WNT10B, KITLG, SULF2, NAB1, CEACAM19, CRABP2, TIMM22, FAR1, CMC4, MIS18BP1, EDA2R, CPVL, POC1A, CIP2A, MKI67, SEMA4D, NADK2, LCE1D, PCDHGC5, MNMIP1, CPPED1, E2F8, COXFA4L2, GINS3, ORC6, PNPLA1, LLPH, POLD3, ZBED8, PTPN21, PM20D2, MMP15, HYAL2, NTAQ1, SHANK3, ANKHD1, TSLIG3A, MT1E, GINS1, MASTL, OGDH, YBX2, TTPAL, EVI2B, FAT1, LAPTM4B, SLC29A2, KIF3C, MLH1, ZNF732, POLR2L, REV3L, LDHA, FOXRED1, MMS22L, MCM2, SLC1A5, COMMD4, SOD2, VHL, NRTN, CCNE2, AURKB, KIF3A, LIMA1, CENPV, LETMD1, COL18A1, SCMH1, AKAP7, HSPB1, TBC1D4, CASP14, IQCK, TXNRD1, NCDN, POLD1, IL36B, DNAJC9, SLC29A1, POLA2, ZNF385A, SLC25A44, KIAA0930, SLC35G2, TAF9B, MEOX1, TRAIP, TEX2, CYP1B1, NUCB2, ANAPC15, FADS1, IKZF3, CCDC86, VGF, DNAJB2, CSNK2B, CCDC159, RMI2, MSX2, WFS1, HAUS8, HNRNPLL, NDEL1, TMPRSS11B, COMMD9, LPXN, CHEK1, TRIP13, GPS2, RAD51D, SERPINH1, CDC45, IL17D, PRR15, DNAH11, GALNT12, UHRF1, HROB, C11orf91, C5orf34, GRN, XRCC2, LURAP1L, DUSP3, GSTCD, FAM110C, MICAL1, ARHGEF19, SLC26A2, LIX1L, THRA, MND1, ANAPC16, THBD, POLE2, TRIM47, STON1, SBSN, ITGA3, TP53, HERPUD2, HLTF, NUP62CL, FAM111A, RUMY4, EME1, RUMY2, NEO1, PTPN22, CFAP251, SLC2A5, ALDH1A2, OASL, MGRN1, VRK1, COL16A1, SIRPB2, TMEM237, APCDD1L, CEP295, WDR90, MT1H, RPSA2, FANCM, DHTKD1, KCNK5, AURKA, PGLYRP3, NEK2, KCTD10, VCF1, STIL, CALCOCO1, IL16, IFFO1, C1R, FANCB, DPYSL2, WWC1, GEN1, TOB1, C1orf226, DUSP9, DYNLL2, SHMT1, RYR1, MYO1H, APP, ODC1, FAM13A, SYNGR3, GPAT2, ARL5A, TRIM56, RFC2, XK, RECQL4, BCO2, CAMK1D, RAB7A, WNT7A, RBL1, FAM81A, HS3ST2, KCNS3, TBL1Y, IL15RA, ZNF239, LMNB2, ZBED2, COA5, ACER2, IL18, SGO1, IRF2BPL, MTIF3, AJAP1, RAD18, LIG1, H1-0, STXBP1, PRDM8, TCN1, NPL, FOXL1, KLK10, MXD4, HMMR, MCM10, KRT84, FURIN, GNB4, TIGD1, PRRT4, SGTB, COL4A1, PCDHB14, PXK, ATAD2, PDZD2, TCEA1, KLK11, KIF4A, GJA1, CPAP, DCP2, DLL1, ARG1, HAUS6, ARID5A, SIVA1, RPL39, RCOR2, TOP2A, TUBA4A, CDC25B, HLA-B, RNF130, MCIDAS, HNRNPA0, YIF1B, ZCCHC3, CEP128, CLCN4, KCTD11, AKR1B1, MDM2, FANCG, DLX5, ACTN1, DHCR7, ASCL2, HMGB2, ARHGEF17, CDKN1B, CENPA, BLM, BAALC, TMEM97, SUV39H2, CC2D2A, PFN1, PLSCR1, CIRSR, CRIP1, DBI, DNMT3B, POLR3G, C15orf61, GINS4, PCYT1A, LPAR6, DSCC1, DTX4, NMT2, MOCS1, ZWINT, FAM111B, DEPDC1B, ANO9, MCMBP, TRIM21, CDH13, NNMT, DSN1, ITGB1, KLC2, AGTPBP1, SOX9, GMCL1, WLS, CBX2, SYT5, MEST, FOXE1, VEGFC, ING5, RBBP4, RAB36, LYNX1, ZC2HC1A, SERPINB8, FAM20A, CENPN, BUB1, TTC7B, FANCC, RPA3, PIF1, LTBP1, STAG1, KIF20B, CHTF18, MYO19, MTFP1, CENPP, XG, ESCO2, ACTB, BCAT2, TMEM209, PITX1, SLITRK6, MICAL2, C1orf74, APOBEC3C, CDKL1, BRCA2, ZNF496, SLC1A3, ANO10, RIBC2, GPR137B, CENPW, PAG1, ACVR2B, MRE11, OSER1, ASPM, SYNE2, TFDP1, CLDN7, BRIP1, DDIAS, BIRC3, DSC1, EXO1, NME3, LSM5, SLC41A1, TAPT1, EFNB3, GDA, IFITM1, SMC4, SRD5A1, C9orf78, LAMB1, GINS2, RPSA, TMEM268, SEPTIN6, CAMKK2, CDK4, PHIP, AMN, AIMP2, NCAPH, NSDHL, TCEAL8, TNFRSF12A, NR2F1, AGPS, SLC25A42, MAPKAPK3, SDK2, RASGEF1B, CDCA4, ZNF829, SKA1, F3, FANCI, TP53INP1, KRT77, JUP, GPR68, KISS1R, KIF26B, POLR2A, VTI1B, SERPINF2, PSIP1, APOB, ANTXR1, SNRPB, RFC1, KNL1, PIMREG, TRAPPC1, FAM222B, HPF1, RASSF9, PTPRE, TIMELESS, LAMB3, RYR2, RAC3, G2E3, TXNDC16, PCBP4, CCNB1, ACP5, SLC46A3, ZNF738, ZXDB, CGAS, DLGAP4, FANCE, USP31, MZT1, RPS29, CSMD3, FAXDC2, GBP6, ARK2C, CEP44, SLC43A1, ZYX, CSF1R, BTBD9, STAR, METTL23, CENPL, HPDL, H1-10, NSRP1, MAPKBP1, SPDL1, CLMN, ANKRD28, TUBGCP3, CIAO2A, UBE2S, HYAL1, MAPK1IP1L, DYNC2I1, GALNT6, KRT79, TRPV3, SPRR4, NOTCH1, TCHH, DGKE, AKR1E2, KRT73, ARL4D, CRELD2, PTHLH, PLIN3, CTSA, UQCC2, EHD2, JADE2, CCDC14, FOXC2, NUP88, RNASEH2A, RPL10, OTUB2, RPTN, PLCH2, DIS3L, STOM, HR, TUBB3, ZNF22, PSMC3IP, CDC20, HMOX2, AGPAT5, FABP5, FEN1, CCDC77, PYCR2, SPATA6L, EXOSC8, TMX3, TRPS1, ELF5, CAPRIN2, NEURL1B, GASK1B, ZNF639, RAD51AP1, NUDT1, ZNF367, PMEPA1, PRDM15, GET1, SNRNP48, RACGAP1, PDLIM4, SYBU, HRK, THRB, SLC25A40, C18orf54, ADCY3, DNAJB5, PODXL, DDN, SERPINF1, WDSUB1, SQLE, HTR7, RAVER2, NIPSNAP2, ZGRF1, PLK1, P4HTM, LRRC8C, NCAPH2, LYPD3, NEIL3, SACK1D, SNRPE, RLBP1, USP1, DYNLT3, OTUD1, CRISPLD2, PTPRM, LONRF3, NCAPD3, CD86, MBTPS2, CD59, TIMP1, ZNF33B, ARPC2, EPHX1, ALDH3A1, PTTG1, CENPK, KNTC1, PARP1, KIF23, SFRP1, B2M, DCBLD2, RASGRP1, SMC2, MIMS2, IFITM3, PGAP1, VEZF1, EHD1, HYLS1, UPK1A, TMEM243, CCND1, INHBE, RAB5B, IQGAP3, TFCP2L1, TRIM62, PKM, ST6GAL1, ZNF300, CYFIP2, ARHGAP24, ANKFN1, KLK9, PTK2B, CDCA7L, TAGLN, ATP13A2, SPTLC3, AKR1A1, ATAD5, SPAG1, SUV39H1, PKIG, NALCN, SKA3, PPP1R3G, LRRCC1, USP37, SGO2, PORCN, CALR, ZNF331, AGPAT4, SPC24, PRR11, DLGAP5, ASIC1, FHDC1, PTPRS, ZNF507, MAGOHB, POLH, SLC29A3, PLA2G4F, MED30, MTHFD1, MYO15B, SH2D4B, TGM5, CHEK2, ARL14, CEP55, PLPPR2, DYNC2I2, ALDH6A1, ACSBG1, CENPT, SLC5A3, RPL39L, HMGA2, ACTL6A, RNASEH2B, ARL6IP1, EEF1AKMT2, MYBPHL, CEP57, RGCC, TNFSF14, TERT, DERL3, SMC3, KIAA0040, ITGB4, NIF3L1, TEDC2, HAS3, SMTN, TRPV4, C9orf40, KCTD12, BFSP1, NSD2, KRTCAP3, ROBO1, HADH, MPIG6B, FDPS, RHOB, ACADVL, MXD3, RTKN, UBTD1, ZWILCH, CAMK2N1, TM7SF3, UPK1B, NLRX1, KIF20A, RAB26, SLC2A4RG, NCAPD2, APOL2, KLK7, SEC13, BST2, TMEM38B, TRMT11, SLC7A7, C2CD4D, CXCL10, LYPD5, NDUFA2, NBPF1, EXOSC2, NUP37, KRT2, MANEA, CILP2, TFG, OIP5, UROS, ZNF714, AADACL2, XRCC3, RHBDL1, SAP30, KRT80, PRSS21, TREX1, EME2, SHC3, POLE, CEP85, JADE1, KIF13A, TCOF1, DGKA, SYT12, ALDH3B2, CENPE, TUBB6, CENPQ, LIN54, CDC25C, DHRS13, APOBEC3B, MCM3, CDCA7, MAMLD1, IGFL2, LDHB, MCM8, XPO1, AQP9, SLC16A6, ALDH2, TEX30, FBXO17, CYP27B1, LAMTOR2, LY6D, AIFM2, HOMER3, XYLT1, SP140L, SCAMP2, EDARADD, ANP32B, IPO5, MAPRE3, BMPR1B, HASPIN, FYCO1, CUL9, ZNF100, ZBTB7C, GCHFR, PEA15, MAP7D1, C6orf15, GAS2L3, SKA2, FEZ1, SLC4A7, SORL1, SLC36A1, CAPN3, PCLAF, ARL6IP6, SLC27A5, EIF5A2, EFEMP1, ETS2, PODNL1, ACYP1, PI4K2B, GYS1, ZCWPW1, ADAMTSL5, DEMA1, TRIM59, AHSA1, DRAP1, AP3M2, LMTK3, RAD1, CLIP2, TMEM63C, CNN2, CDHR4, DIPK1A, PRPS2, TGIF2, APOL4, CBX5, LTBP2, ANKRD36B, TNFRSF10D, DEF6, CCNA2, ZNF91, RAD54B, INHBA, NES, IDE, MTBP, IVL, COL12A1, H2AX, CDKN3, DOK4, SCML2, BMP8B, KLHL15, EPCAM, UBR7, AKNAD1, CDKN2C, SH3BGRL3, GRTP1, DNAJC15, TRAF3IP3, FAM120B, CYP2C18, RAC2, DYNLRB1, SLF1, MZT2B, CFI, MFAP5, CMTM7, MLLT6, POU2F3, CYP4F22, CDCA2, FADS6, CTDSPL2, SLC16A7, PKN3, CHAF1B, GPC1, MCAM, PCGF6, DBF4, DLX4, TCEAL9, NUP85, MAPK10, ST3GAL5, BTG2, SLURP1, WEE1, SPC25, SPTBN5, SSX2IP, F8, XTBD1, DCTPP1, FERMT1, BAG2, FANCA, KIF15, KRT6C, CCDC18, ARL15, STK17A, RFXAP, SLC25A20, NUP205, BUB1B, NT5E, PLBD1, ATP8B3, PRKCZ, FADS2, LRIG3, ANAPC11, MARK4, KIF22, SH3KBP1, NXPH4, NINL, SC5D, GCLC, GSDMD, DOK3, TFDP2, ZNF783, KIF1C, SRSF7, NIBAN1, DEPDC1, TRMT6, HAUS4, KNSTRN, BORA, UHMK1, FLNB, PPIC, NUDT21, SPRR1A, PXYLP1, TRAF1, CCN1, KRT6B, BLVRB, CEP152, KHK, NPW, ERBB2, RNF138, NUDT8, TSC22D3, DHFR, FRMPD1, NMU, CDKN2A, MSH2, PLBD2, CDK6, RASGEF1A, NUDCD2, PLPP2, STX1A, WBP1, DNA2, NEMP1, CHST2, RPA1, PBDC1, WDHD1, ADGRL1, MAGED1, MAL2, GOLGA7B, CA9, CASP8AP2, RCAN1, TMEM79, RASSF1, ERVMER34-1, MYBL2, RCCD1, GRIN1, AIF1L, ERCC6L, BIRC5, CROCC, SERPINB5, CBX8, NOS1AP, MRPL11, TICRR, DDX11, HELLS, GPSM3, ARGLU1, GPD2, PLEC, SAPCD2, HIRIP3, RAB20, ADTRP, PRC1, TPX2, FARP2, DHX40, TMC7, IKBIP, TLE4, PCNA, CHAF1A, PDE4B, MANEAL, SLC16A2, CNTLN, WDR76, BEST1, KNDC1, ELF2, ABCG4, RIF1, C12orf75, PALMD, AKT1S1, HMCN1, ARHGAP11A, DPY19L4, POLE3, NEDD4, TCEA2, DUT, SIX4, GLB1L2, CKB, SAP30L, CSF1, COL9A2, AUNIP, ERG28, TEDC1, SLC1A4, MYO5B, TFAP4, LCE1E, ATP6V0A1, MAP4K4, SFN, KRT1, ETS1, MTMR4, KIF11, GPR180, ARHGEF39, AHNAK2, ICE2, TRIM65, USP28, DONSON, NTSR1, S100A2, ECI1, KIAA0513, DUSP6, KREMEN2, HOXA1, GLTP, CEP72, MCF2L, MAT2B, WDR1, SELENOH, SPRR1B, FBLN1, LGALSL, DSP, NUP155, MAD2L1, PSORS1C2, CDC7, COL4A2, RAD21, S100A6, P3H3, BARX2, CREBZF, S100A11, PATZ1, ANKRD16, MGA, PRIMPOL, FBXO5, PTAR1, TMEM200B, PBK, DDIT4, KIF21B, DCAF16, CRIM1, PRKDC, RFLNB, EFS, CFB, LCLAT1, BNIPL, CDCA8, MAT1A, ABHD3, ARHGAP17, GLIS2, ASS1, CDCA5, LY6G6C, RRM1, RAD51, ARHGEF16, ASF1B, MRGPRX3, OGG1, FZD2, SMIM3, SASS6, SPATA18, ARPC1B, TFPI2, FLVCR1, MELK, PTPRU, TFAM, H6PD, MT1G, SDHD, ACTR1A, CDH16, TUBA1A, DSG1, RSPH3
Column: 12864_2016_3203_MOESM3_ESM.xlsx-Additional_file_3-Gene_1

Genes (23): SMTN, SPRR1B, ST3GAL5, IGFL2, MYBPHL, PLA2G4E, DAPK1, CYP4F22, RAPGEF3, LIPG, KIAA0040, POU2F3, EFNB3, CSMD3, MFAP5, INPP5D, ANTXR2, SDK2, PAQR5, CHST2, KRT6B, CYFIP2, AJAP1
Column: 12864_2016_3203_MOESM6_ESM.xlsx-Down-Gene_1

Genes (23): RAPGEF3, CHST2, EFNB3, CYP4F22, MYBPHL, PAQR5, DAPK1, SMTN, PLA2G4E, KRT6B, ANTXR2, CYFIP2, MFAP5, DNAI3, SDK2, ST3GAL5, POU2F3, IGFL2, INPP5D, SPRR1B, LIPG, KIAA0040, CSMD3
Column: 12864_2016_3203_MOESM6_ESM.xlsx-Down-Gene_2

Genes (148): RFC4, MAT1A, RAD54L, SECTM1, DEK, PODXL2, NDC1, GLDC, MCM2, APOBEC3B, SLC35G2, MCM4, SMC4, TRIM59, HLTF, NCAPG2, ODC1, E2F2, MCM3, CBX5, DUSP9, HADH, TRIM47, GINS1, KHK, CSF1R, IFITM1, DHFR, PM20D2, NNT, GINS2, LMNB1, AMN, DTL, SLC26A2, MELK, PCLAF, HMGXB3, SMC1B, ATAD2, NEURL1B, WDR76, PKMYT1, SMC2, SAPCD2, TCF19, SLC1A4, CHAF1A, PKN3, TMPO, HELLS, KLF9, GPAT2, CKB, C1S, CENPH, RBL1, DSCC1, DHRS13, DIS3L, KRTCAP3, SSX2IP, FIGNL1, CDCA7, ARHGAP19, WEE1, RYR1, MAD2L1, CYP1B1, ARHGEF19, CENPW, BCAT2, FANCD2, CCDC150, FANCC, RMI2, CCNB2, VRK1, HMGB2, DDX11, DUT, SLC43A1, CENPF, RFC3, CDT1, FIRRM, RRM1, ALG10B, BRCA2, NMU, DSN1, CDC45, RFC5, BARD1, DHTKD1, PRIM1, UHRF1, DDIAS, KLF12, NPW, WDHD1, KLHL35, TOPBP1, CDC25B, FBXO5, LAPTM4B, MEST, STMN1, NLRC5, FADS1, XK, FBLN1, CENPU, SHMT1, MCM6, SYNGR3, KNTC1, ANKLE1, PEG10, PRDM13, CDC7, MCM5, ORC1, CDKN3, POLE2, HLA-B, MCM7, NEMP1, KCNS3, PTPN7, PLEKHG4, ATAD5, ARK2C, CDC6, POLD1, HMGN2, RPP25, MCAM, SLC43A3, RPA3, NSD2, CILP2, CHEK1, RMI1, C1R, BRCA1, TIMELESS, KIF15
Column: 12864_2016_3203_MOESM6_ESM.xlsx-Up-Gene_1

Genes (148): LAPTM4B, RFC5, KNTC1, C1S, CHEK1, DDIAS, ATAD2, PEG10, FBLN1, TOPBP1, RYR1, SECTM1, FANCC, RMI1, NCAPG2, HMGN2, HLA-B, CDKN3, DIS3L, MCM6, RFC3, SLC43A1, HADH, PM20D2, PODXL2, RBL1, KLF9, FBXO5, RPP25, DHFR, RMI2, FANCD2, BRCA2, CCDC150, PTPN7, CDCA7, XK, DUT, NPW, GPAT2, WDHD1, SLC26A2, GINS2, CENPH, ODC1, DHTKD1, SSX2IP, PKMYT1, SAPCD2, DDX11, POLD1, CKB, DTL, RFC4, LMNB1, CILP2, CDC25B, NNT, MELK, KCNS3, CENPW, MCM5, KLHL35, MAD2L1, DSCC1, HELLS, SLC1A4, TIMELESS, KIF15, STMN1, CDC7, NLRC5, SHMT1, DHRS13, CYP1B1, AMN, VRK1, MCM4, GINS1, TMPO, CSF1R, DSN1, ANKLE1, CDC45, BRCA1, CDC6, TCF19, FIRRM, KRTCAP3, NEURL1B, CHAF1A, CBX5, ZNF22, IFITM1, WEE1, POLE2, DEK, SMC1B, NDC1, RRM1, UHRF1, MAT1A, PLEKHG4, HMGB2, ARHGAP19, CENPF, BCAT2, MCAM, PCLAF, ARHGEF19, MEST, PKN3, FADS1, GLDC, HMGXB3, SMC4, BARD1, PRDM13, KHK, TRIM47, MCM2, PRIM1, NSD2, FIGNL1, KLF12, CDT1, RPA3, DUSP9, SYNGR3, WDR76, ATAD5, APOBEC3B, SLC43A3, E2F2, MCM3, ARK2C, MCM7, CENPU, ORC1, TRIM59, RAD54L, HLTF, CCNB2, SLC35G2, NEMP1, NMU, C1R, SMC2
Column: 12864_2016_3203_MOESM6_ESM.xlsx-Up-Gene_2

Paper: PMC5094076
